Paper: PMC12622108
Source: Rummagene, which extracts columns of genes from supplementary tables. Genes are given as human symbols even where the study used another organism, and not in the table's order.

Column: nihpp-2025.09.29.25336747v1.nxml-Table_4-Nearest_protein-coding_gene_s
Genes (13): ATP8B1, CRHR1, FBXL19, FYN, GPATCH8, HIP1R, LYVE1, MCCC1, MMRN1, P2RX6, RAB29, SNCA, THAP7
